Paper: PMC4454201
Source: Rummagene, which extracts columns of genes from supplementary tables. Genes are given as human symbols even where the study used another organism, and not in the table's order.

Column: srep10857-s1.doc-0-Gene_Symbol
Caption: Supplementary Information
Genes (11): ABCB1, ABCB11, ABCB8, AKT1, BAD, BCL2, CYP3A4, MAD2L1, POLR1H, TERT, TOP2A

Column: srep10857-s1.doc-1-Gene_Symbol
Caption: Supplementary Information
Genes (12): ABCB1, ABCB11, ABCC2, AKT1, CYP3A4, POLR1H, PPP1R1B, RALBP1, SLC22A3, SRI, TUBA4A, TUBB

Column: srep10857-s1.doc-2-Gene_Symbol
Caption: Supplementary Information
Genes (129): ABCB1, ACADVL, ACBD3, ACO1, ACTN4, AHNAK, ANXA11, ANXA5, ARPC4, BANF1, BASP1, CALD1, CALM1, CANX, CAPZB, CAST, CCT7, CHD4, CKAP4, CKB, CLIC1, CLTB, CMPK1, CPS1, CUL4A, CYCS, CYFIP1, DYNC1H1, EEF1A2, EEF1G, EEF2, EIF4H, ENO1, EPPK1, EPRS1, EZR, FASN, FLNA, FOLR1, FSCN1, G6PD, GALNT2, GANAB, GAPDH, GDI2, GLUD1, GPI, GSS, GTF2I, H1-2, H1-4, H2AX, H3C15, HMGA1, HNRNPA2B1, HNRNPC, HNRNPK, HNRNPU, HSP90AA1, HSPA9, HSPB1, HSPBP1, HSPD1, HYOU1, JPT1, KRT7, KRT8, LDHA, LGALS3, LIMA1, LMNA, LTA4H, MACROH2A1, MOGS, MSN, MTPN, MYBBP1A, MYOF, NAT10, NEDD4, NIBAN2, NNT, NUCLEOLIN, OAT, OXCT1, P4HB, PAICS, PARK7, PARP1, PCBP1, PCNP, PDIA3, PDIA4, PHGDH, PKM, PPIA, PRDX1, PRDX5, PSMC2, PSMD1, PSMD12, PSMD2, PSMD3, RCN3, RRM2, SAE1, SDHA, SELENBP1, SET, SF3A1, SF3B2, SFPQ, SRI, SRP68, SUPT16H, TARS1, TCOF1, TFRC, THRAP3, TJP2, TKT, TLN1, TMSB4X, TPD52L2, TRIM28, VDAC1, VDAC2, VIM, YWHAZ

Column: srep10857-s1.doc-3-Gene_Symbol
Caption: Supplementary Information
Genes (163): ABCB1, ACADVL, ACTN1, ACTN4, ACTR2, ADAR, AHNAK, ALDOA, ANXA11, ANXA2, ANXA5, ARCN1, ASS1, ATP5F1A, ATP5F1B, ATP6V1A, BANF1, BASP1, CALR, CALU, CANX, CAST, CAVIN1, CBX3, CCT2, CCT7, CCT8, CD44, CKAP4, CLTC, COPA, COPB2, COPG1, COTL1, CPNE1, CPS1, CSE1L, CTPS1, CYCS, DDX3X, DECR1, DNM1L, DYNC1H1, ECH1, EEF1G, EIF2S2, EIF3A, EIF3C, EIF4H, EIF5A, ENO1, EPRS1, ERGIC1, FKBP4, FLII, FLNA, FLNC, FOLR1, FSCN1, GALNT2, GANAB, GAPDH, GDI2, GFPT1, GLUD1, GOLIM4, GOT2, GPI, GSS, GSTO1, GSTP1, GTF2I, H1-2, H1-4, H1-5, H4C1, HMGB1, HNRNPA2B1, HNRNPC, HNRNPU, HNRNPUL1, HSPA1A, HSPA5, HSPA9, HTATSF1, HYOU1, IDH2, IMPDH2, KIF5B, KRT17, KRT18, KRT8, LDHA, LGALS1, LGALS3, LIMA1, LMAN1, LMNA, LYAR, MAGED2, MCM5, MCM6, MCM7, MDH2, MSN, MYBBP1A, MYH9, MYOF, NAP1L1, NAPRT, NEDD4, NNT, NONO, NPM1, NRDC, NUCLEOLIN, P4HB, PC, PCNA, PDCD6, PDIA4, PDIA6, PFKP, PGK1, PGLS, PGM1, PHGDH, PKM, PLEC, PLIN3, PLS3, PPIA, PPIB, PRDX1, PRDX2, PRKDC, PSMD2, RCN3, RNPEP, RPA1, RPL24, RPS9, RRM2, RTN4, S100A4, SAE1, SEC22B, SELENBP1, SFPQ, SLC3A2, SRI, SRPRB, SUB1, TAGLN2, TFRC, TPD52L2, TPM4, TXN, UGGT1, VCP, YWHAE, YWHAG, ZYX

Column: srep10857-s1.doc-4-Gene_Symbol
Caption: Supplementary Information
Genes (98): ABCB4, AHNAK, AKTIP, APPL1, ATP2A2, ATXN2, BAG4, BAK1, BBC3, BCL10, BCL2L1, BCL2L10, BCL2L14, BCL2L2, BECN1, BFAR, BIK, BLK, BLVRB, BMF, BMI1, BNIP1, BNIP2, BNIP3, BNIPL, CASP3, CAV1, CBX4, CCDC88A, CPT1A, CYCS, DFFB, DGKD, DLC1, FKBP8, GFI1B, HAX1, HMOX1, HRK, HSP90AA1, IL1A, INSR, INTS4, ITM2B, KAT8, KDM5D, KIAA0513, KMT2A, METTL1, MTOR, NDC80, NMB, NMBR, NONO, NUCLEOLIN, PARP1, PCGF2, PCGF6, PDE3B, PDK2, PHC1, PIM3, PKD2, PKMYT1, PLXNA1, PPARGC1B, PPP3CA, PRG2, RAB3D, RAF1, RING1, RNF2, RYBP, S1PR1, SAT1, SEMA6D, SMG5, SMG6, SOD1, SPNS1, SUMO4, SVIL, TCL1A, TCL1B, TFCP2, THEM4, TMBIM6, TOPBP1, TP53, TP53AIP1, TPP1, TSC22D4, UXS1, VDAC1, VEGFA, WDR4, YWHAQ, YWHAZ

Column: srep10857-s1.doc-5-Gene_Symbol
Caption: Supplementary Information
Genes (96): ABCB4, ADAM17, AHNAK, AKT1S1, ANAPC2, ATP2A2, ATXN2, BAG4, BAK1, BBC3, BCL2A1, BCL2L1, BCL2L10, BCL2L11, BCL2L14, BCL2L2, BCLAF1, BECN1, BFAR, BIK, BMF, BNIP1, BNIP2, BNIP3, BNIP3L, BNIPL, CAMKK1, CAV1, CCDC88A, CDC16, CDC27, CIC, CPT1A, DFFB, DGKD, DLC1, EIF3F, FKBP8, GFI1B, HAX1, HMOX1, HRK, HTR1F, IMPDH2, INO80C, INTS4, ITM2B, KIAA0513, KRT10, MAD2L1BP, MAD2L2, MBL2, METTL1, MTCP1, MTOR, NMB, NMT2, NOA1, NONO, PAK5, PDE3B, PFKFB2, PIM2, PIM3, PKMYT1, PMAIP1, PPARGC1B, PPP3CA, PRG2, PRKCA, RAB3D, RBM17, RNF2, RUVBL1, S1PR1, SACS, SAT1, SMG5, SMG6, SPNS1, TACO1, TCL1A, TCL1B, TEP1, THEM4, TMBIM6, TOP2B, TP53AIP1, TPP1, UBD, UGT2B7, UXS1, WDR18, WDR4, WNK1, YWHAQ

Column: srep10857-s1.doc-6-Gene_Symbol
Caption: Supplementary Information
Genes (99): ABCB4, AHNAK, AKAP6, ALDOA, ALG2, ANXA11, ANXA7, APPL1, ARL8B, ATXN2, AZU1, B4GALT1, BCL10, BLVRB, BMPR2, CACNA1C, CACNA1S, CACNB3, CALB2, CALCOCO2, CANX, CAV1, CBX4, CCDC88A, CFTR, CIC, CPNE7, CSNK2A1, CSNK2A2, DBNDD2, DLC1, DYNLL1, EZH2, FKBP1B, FLNA, GCA, HAX1, HMOX1, IL1A, ILK, IMPDH2, KAT8, KDM5D, KIAA0513, KRT10, LGALS2, LTA, MAP6, METTL1, MTCP1, NHERF4, NONO, NOS3, PCGF1, PCGF6, PDCD6, PDK2, PHC1, PKD2, PLXNA1, PPARGC1B, PRG2, PRKCA, PRKDC, PSEN2, RAB3D, RAB8B, RAC1, RING1, RNF2, RTN4, RYBP, RYR2, S1PR1, SEMA6D, SHBG, SIMC1, SIRT2, SMAD2, STARD13, SVIL, SYT9, TAOK2, TBCB, TBCD, TBCE, TCL1A, TCL1B, TFCP2, THEM4, TOPBP1, TTBK1, TTK, TUBB1, UXS1, VEGFA, WDR4, YWHAG, YWHAZ

Column: srep10857-s1.doc-7-Gene_Symbol
Caption: Supplementary Information
Genes (99): ABCB4, AHNAK, AKT1S1, ANXA11, ANXA7, ARL8B, ATXN2, AZU1, B4GALT1, C4orf17, CACNA1C, CACNA1S, CALB2, CANX, CAV1, CCDC88A, CDK5, CIC, CRIPT, CSNK2A1, CSNK2A2, DGKD, DLC1, DLGAP4, DPYSL2, EIF3F, GCA, GFI1B, GUCA2A, GUCY2C, HAX1, HDAC6, HMOX1, HTR1F, IMPDH2, INTS4, KIAA0513, KRT10, LGALS2, LTA, MAP1LC3A, MAP4, MAP6, MARK4, METTL1, MTCP1, NCALD, NHERF1, NHERF4, NONO, PDE3B, PDZK1, PFDN4, PPARGC1B, PPP1CA, PRKACA, RAB3D, RAB8B, RALB, RDX, REPS1, REPS2, RNF2, ROBO2, RYR2, S1PR1, SACS, SIMC1, SIRT2, SLC15A1, SLC15A2, SLC17A1, SLC22A12, SLC22A4, SLC22A5, SLC22A9, SLC26A3, SLC26A6, SLCO1A2, SLCO1C1, SLCO3A1, SYNJ2BP, SYT9, TAOK2, TBCB, TBCD, TBCE, TCL1A, TCL1B, TCP1, THEM4, TM4SF1, TTBK1, TTK, TUBB1, UGT2B7, UXS1, WDR4, WNK1
